Paper: PMC13703270
Gene lists read by software from the paper's tables and supplementary files (Rummagene). Names were converted to human gene symbols, whatever the organism studied; row order is not kept.

Column: v1.xml-Table_6-Item
Genes (6): ASAH1, GNGT2, PIK3AP1, PIK3CA, S1PR2, SPHK2
